Paper: PMC10274781
Source: Rummagene, which extracts columns of genes from supplementary tables. Genes are given as human symbols even where the study used another organism, and not in the table's order.

Column: media-2.xlsx-Data_S3-Unnamed_1
Caption: between disease traits and gene-inactivating variants (including CNVs) only recovered known Mendelian disease genes (**Supplementary Data 5**)
Genes (77): ABCA6, AKAP9, APBA1, APOC1, ARHGAP10, CCNF, CD36, CDK6, CGNL1, CHSY1, COL21A1, COL4A4, CREB3L3, CRISPLD1, DENND4C, DIS3L2, DOCK8, DTL, DYSF, EGLN1, EHD3, EIF3M, EPB41, EXT1, FCGR3A, FCGRT, FRAS1, GAS6, GH1, GYPA, HBA1, HBA2, HGFAC, HMGA2, HSCB, HSPA6, IFRD2, IHH, INSR, JAK2, KDM5B, MSR1, MYO1B, NEB, NKAIN1, NLRP3, NMRK2, NTAN1, PACSIN2, PARVB, PCSK9, PLIN1, PRKG2, PRPSAP1, PTPRH, PTPRJ, R3HDM4, RFC1, RNF10, RRP12, RTTN, RUNX1, SAMHD1, SLC13A1, SLC2A14, SLC2A3, SLC34A3, SLFN14, SLTM, STAB2, TAOK3, TNRC6B, TRANK1, UHRF1, UHRF2, USP14, ZNF451

Column: media-2.xlsx-Data_S3-Unnamed_14
Caption: between disease traits and gene-inactivating variants (including CNVs) only recovered known Mendelian disease genes (**Supplementary Data 5**)
Genes (58): ABCA6, AKAP9, APBA1, APOC1, ARHGAP10, CCNF, CD36, CDK6, CGNL1, COL21A1, COL4A4, CREB3L3, CRISPLD1, DENND4C, DIS3L2, DOCK8, DTL, DYSF, EIF3M, EPB41, FCGRT, FRAS1, GAS6, HGFAC, HMGA2, HSCB, IFRD2, IHH, INSR, JAK2, KDM5B, MSR1, MYO1B, NEB, NKAIN1, NMRK2, PARVB, PCSK9, PRKG2, PRPSAP1, PTPRH, PTPRJ, RFC1, RNF10, RRP12, RTTN, RUNX1, SAMHD1, SLC13A1, SLC34A3, SLFN14, SLTM, STAB2, TAOK3, TNRC6B, TRANK1, UHRF1, UHRF2

Column: media-2.xlsx-Data_S4-Unnamed_4
Caption: between disease traits and gene-inactivating variants (including CNVs) only recovered known Mendelian disease genes (**Supplementary Data 5**)
Genes (102): ACAN, ADRB2, AHNAK2, AKAP13, AMY2A, C4B, CD160, CDK11A, CELA3B, CES1, CFHR4, CLEC18C, CTRB2, CYP21A2, CYP2E1, DOK3, EIF3CL, FAM186A, FCGR2A, GGT1, GOLGA6A, GOLGA6D, GOLGA6L4, GOLGA6L9, GP1BA, GPAT2, GSTM1, GTF2H2, GTF2H2C, GYPA, GYPE, HBA1, HBA2, HBZ, HGFAC, HLA-A, HP, IFITM3, KIR3DL1, KLK15, LILRB2, LPA, LRRC37A2, MUC1, MUC12, MUC20, MUC6, NBPF1, NBPF20, NCF1, NEB, NPIPB13, NPIPB2, NPIPB8, NPIPB9, NPY4R, ORM1, PCDHB11, PDE4DIP, PGA4, PLEC, PLEKHM1, POLR2J, POLR2J2, PRUNE2, PSG8, RAC1, RASA4B, RETSAT, RHCE, RHD, ROCK2, SERF1B, SIGLEC11, SIGLEC14, SIGLEC5, SIRAL2, SLC2A14, SLC35E2B, SMN1, SMN2, SPDYE16, SPDYE6, SULT1A1, TARP, TBC1D3K, TCF4, THADA, TNXB, TOR1B, TPPP, TTN, UBC, UGT2B15, WASHC2A, WHR1, XRCC5, ZC3H11B, ZDHHC11, ZDHHC11B, ZNF208, ZNF92

Column: media-2.xlsx-Data_S4-Unnamed_5
Caption: between disease traits and gene-inactivating variants (including CNVs) only recovered known Mendelian disease genes (**Supplementary Data 5**)
Genes (83): ACAN, ACOT1, ADRB2, AHNAK2, AKAP13, APOBEC3B, C4B, CD160, CDK11A, CELA3B, CES1, CLEC18C, CTRB2, CYP21A2, CYP2E1, DOK3, EIF3CL, FAM186A, FCGR2A, FCGR3B, GGT1, GOLGA6L4, GOLGA6L9, GP1BA, GPAT2, GSTM1, GTF2H2, GTF2H2C, GYPA, GYPE, HBA1, HBA2, HBZ, HGFAC, HLA-A, HP, IFITM3, KANSL1, KIR3DL1, KLK15, LILRB2, LPA, LRRC37A, MUC12, MUC20, MUC6, NCF1, NEB, NPIPB8, NPIPB9, NPY4R, ORM1, PCDHB11, PDE4DIP, PLEC, PLEKHM1, POLR2J, POLR2J2, PRODH, PRUNE2, PSG8, RAC1, RETSAT, RHCE, RHD, ROCK2, SERF1B, SIGLEC11, SIGLEC14, SIRPB1, SLC2A14, SMN1, SPDYE16, SULT1A1, TNXB, TTN, UBC, UGT2B15, WASHC2A, WHR1, ZC3H11B, ZDHHC11B, ZNF92

Column: media-2.xlsx-Data_S5-Unnamed_2
Caption: between disease traits and gene-inactivating variants (including CNVs) only recovered known Mendelian disease genes (**Supplementary Data 5**)
Genes (28): ALOXE3, APC, ATM, BRCA1, BRCA2, CHEK2, COX10, ENG, GATA3, HBA1, HBA2, HBM, HBQ1, LDLR, MIP, MSH6, PARN, PAX6, PCSK9, PROS1, SEC63, SERPING1, SLC7A9, STK11, TET2, TMEM170A, VHL, VWF
